Paper: PMC6417797
Gene lists read by software from the paper's tables and supplementary files (Rummagene). Names were converted to human gene symbols, whatever the organism studied; row order is not kept.

Column: nihms-999816.nxml--Genes
Caption: regardless of tissue (Table 1). Several of these replicated the findings of previous studies (**Table 2**)  Validation of some of the TWAS prioritized genesATF6UTMOSTVANGL2ADAMTS4ALDH5A1ITLN1CELSR2PSRC1CETPMROH2AUGT1A1UGT1A7APOA1APOC3
Genes (5): CAMSAP1 PSRC1 MROH2A ATF6 ALDH5A1

Column: nihms-999816.nxml--GENES
Genes (13): APOC3 PSRC1 ITLN1 ALDH5A1 MROH2A CETP VANGL2 ATF6 UGT1A1 UGT1A7 CELSR2 APOA1 ADAMTS4
